Paper: PMC11772289
Source: Rummagene, which extracts columns of genes from supplementary tables. Genes are given as human symbols even where the study used another organism, and not in the table's order.

Column: fmed-11-1537770.nxml-Table_1-Gene_name
Genes (8): ACO2, C1QB, COL6A1, EHD1, MYH6, MYL2, MYL3, STAT1

Column: fmed-11-1537770.nxml-Table_2-Gene_name
Genes (9): ANK1, APOB, ITIH4, LCN1, LCN2, PIGR, PIP, SCGB2A1, SERPINA3

Column: fmed-11-1537770.nxml-Table_3-Gene_name
Genes (7): BHMT, HADHB, HBA2, HBB, HBD, TF, WIPI2

Column: fmed-11-1537770.nxml-Table_4-Gene_name
Genes (8): BLVRB, DBN1, HINT1, MYDGF, RIDA, STIP1, TPM1, TUBB4A

Column: fmed-11-1537770.nxml-Table_5-Gene_name
Genes (9): BCAT1, BHMT, CKAP4, CRYGA, IGK, NAP1L1, RAP2A, TF, TIMM17B

Column: fmed-11-1537770.nxml-Table_6-Gene_name
Genes (7): ADI1, COTL1, MOCS2, PTGDS, RBP3, RPS27A, SKIC8
